Gene lists read by software from the paper's tables and supplementary files (Rummagene). Names were converted to human gene symbols, whatever the organism studied; row order is not kept.

Genes (11): ATP5PF, F10, F11, F12, F2, F3, F5, F7, F8, F9, MAMLD1
Column: DataSheet1.docx-1-Formulations; DataSheet1.docx-2-Formulations; fchem-10-836678.nxml--Formulation
Caption: Click here for additional data file

Paper: PMC9112326
